Paper: PMC11437893
Gene lists read by software from the paper's tables and supplementary files (Rummagene). Names were converted to human gene symbols, whatever the organism studied; row order is not kept.

Column: 13018_2024_Article_5083.nxml-Table_3-Dermatome
Genes (5): C3, C4A, C5, C6, C7
